Paper: PMC7202610
Source: Rummagene, which extracts columns of genes from supplementary tables. Genes are given as human symbols even where the study used another organism, and not in the table's order.

Column: pone.0232272.s007.xlsx-LUSC_symbol_001_only_diffTab-ID
Caption: TCGA were analyzed in this study. Genes with statistical significance (2202 genes list in **S4 Table**)  Genes significantly altered in NSCLC as detected by transcriptomics analysis.(XLSX)  Click here for additional data file
Genes (2192): TGFA, PARD6B, ELAPOR2, ATAD3A, LYPD3, PTHLH, MRTO4, TRIB3, CDKN2A, TXNDC17, KNTC1, CPVL, SORBS3, RHOB, ATIC, FBXL19, PLAAT1, CKAP4, RPS6KA2, MORN5, FOXF1, RAMP3, PIP5K1B, AOC3, CD163, BCHE, TPPP3, CCNE1, RAD51, PCOLCE2, SLC1A1, TSPAN6, KPNA2, HCK, PGM2L1, HNF1B, COL1A2, DHCR24, CDT1, GKN2, MFAP4, CADM1, LST1, CAPNS2, PGC, CYP4F3, ABRACL, NPR3, ESAM, VEPH1, CD83, MCEMP1, GINS1, NPR1, SLA, HELLS, CST1, ITLN1, IGSF9, PSPH, LPCAT1, CD24, PTPRC, THOC3, CYC1, TICRR, SELENOI, AQP1, ECM2, FAM111B, ID3, CLEC1A, MYL9, POSTN, JAM2, TUBB2B, EPDR1, SIX4, BZW2, RASGRP4, EFCC1, MYEOV, S100A3, CENPE, HBA1, CDH1, SLC22A3, GALNT7, HILPDA, CFL2, SERINC2, CRIP2, MGME1, ACKR4, RGN, MTFR1, NDST1, MROH6, BEX5, NUDT1, DPYSL2, SACK1D, TP63, MTHFD2, PPP2R2C, RGS5, AOX1, CERCAM, RBBP8NL, ESRP1, CSTF2, SNRPE, TIE1, GDF10, PDCD6, RAMP2, HCST, CD53, LMOD1, MYO1C, CPA3, CCN2, KRT14, PRKG1, PRC1, PLAAT3, ADH7, CENPU, AHNAK, EIF3B, CLCN2, HMGB3, SGCE, GTSE1, PRAME, PREX1, ITIH5, SLPI, CCDC68, GIMAP6, KRT17, E2F2, DUOX1, WDR72, ALDH3A1, XAGE2, RAC3, F8, TNS2, RGCC, SASH1, ARHGAP30, KCNJ5, RMI2, LAMB2, OTUD1, BAIAP2L2, ANLN, PTAFR, GIMAP7, ADAMTS8, IGSF10, VSIG4, FAM174B, VCAN, PARM1, TSPAN18, PLA1A, SHMT2, SLC16A5, NOP56, FUT2, PRAM1, SHROOM3, ABCG2, CNFN, GSTM5, GALNT5, RNASE1, SRPK1, GUCY1A2, PLLP, PAX9, TSPAN13, SFTPA1, TEK, DEPDC1B, ALDH3B1, FKBP4, LCP1, SUSD2, CCL18, MUC15, LIFR, ATP10A, GBP6, SEMA6A, RAB11FIP1, TXNIP, DAB2, CDH3, PCDH12, SPP1, ZWINT, KNL1, ALDOA, SLC2A1, COXFA4L3, DSP, THSD1, CCN5, VAMP2, PPP1R15A, SPATA18, NOTCH4, CYP4F11, PRICKLE2, TARS1, COL5A2, CSF3, HOMER3, ATF3, SPATS2, IGF2BP3, ELN, DDIT4, ATAD2, METTL1, UQCC2, KLK6, SLC7A11, TMEM88, MMRN2, LRRN4, LIN7A, RRM1, C2, MRPL24, JUND, TMEM79, RTKN2, GJA4, TGFB2, CFAP52, PLEK2, SIX1, ANXA3, DCAF13, DACH1, CHTF18, FAM167A, PYCR1, COL1A1, GPC3, PER1, ALOX15B, ALDH3B2, CEP55, CLIC5, KDELR3, DOCK8, TMEM163, MIF, FCGR3B, COX4I2, ALPL, SLC51B, ADCK5, PSRC1, CLEC12A, ARRB2, CRABP2, B3GNT8, SSTR1, PNPLA6, GPD1L, SLC5A9, ST14, DAPL1, ADAMTSL3, EHD2, KRT6B, PMP22, VEGFD, SLC46A2, TRIM29, IL33, KCNJ8, TM6SF1, SLCO2B1, SNRPB, SH2B3, FAM216B, SGPL1, OPLAH, SERPINA1, ACOXL, CLIC2, ARRB1, SCN7A, VTCN1, WASF1, CCT5, MACROD2, XDH, IL4I1, C1QTNF7, NINJ2, STX1A, ADAMTSL4, GOLM1, RHNO1, AK4, SLC35F2, PLPP4, ZBTB16, ARC, P2RY13, SPRING1, CDCA4, CXCL12, DDO, PPP1R14B, ALDH1A2, UHRF1, SEC14L4, ESYT3, ITGA1, ENO1, DYSF, JUN, SDC2, HEG1, PARP1, STARD13, LAMA4, SCEL, REEP6, CTSV, DDX11, TSPAN4, FGD5, NTN4, C4BPA, DOCK4, CAT, WFS1, KREMEN2, CFAP144, LRRK2, MEST, MS4A7, SDC4, KCNA3, SCRIB, SPON1, CD37, MAGEA6, SYT7, ADPRH, SEMA4B, AXL, CEACAM21, NME2, TNS3, C2CD4A, FCN1, ABI3BP, APOL3, HLA-DMA, DDR1, OTULINL, FEN1, ABHD11, DLK2, ENTREP1, PCP4, CA12, KNSTRN, CXCL2, TIPE3, PTGES, MT1A, GAS6, RNF144B, CFAP90, SCN4B, NCKAP1L, HOXB9, RAD51AP1, RECK, RCC2, CD36, PCLAF, NEIL3, CDH24, BTK, EFNA3, DSCC1, EMP1, CNTN6, SIGLEC1, TBX3, HPGDS, DTX2, FLVCR2, MDFI, RCOR2, EFEMP1, CLMB, UBD, HSD17B6, SAA1, IRX2, MAOB, SLC1A5, SLC4A4, GPD1, ECRG4, NCCRP1, PTGIS, LAPTM4B, KDM5B, RSPH4A, NME1, CHAC2, MYADM, MYH11, GATA6, EMP2, FERMT1, GRHL3, RASIP1, MMP1, DAPK2, HOXA5, ADH1B, SLCO4C1, S100A16, ARHGAP29, SEMA3B, SH2D3C, IFT57, SMOX, JAM3, TSC22D3, PRKCQ, B4GALT4, FOLR3, LSR, RFC4, KRT13, CCT4, FGL2, AKAP13, MAMDC2, TPI1, RXRG, CERS3, KIF18B, NPM3, LILRA5, FCGRT, FNDC1, MAOA, IL6, TAL1, GLRX3, H2BC5, NIPSNAP1, RAD54L, YWHAZ, RPP40, MLPH, EDNRA, ADGRL4, ADAM12, CDC25C, COL7A1, DKC1, WDR38, DARS2, PRF1, DNAJC12, MMP10, MUC1, LMCD1, DENND3, NKX2-1, CAV2, ANKRD1, SLC12A8, JDP2, CIMIP2B, AIMP2, RUVBL1, PTPRH, ARHGAP31, RRM2, TWF1, HRCT1, JPT1, CELSR2, HS6ST2, TMPRSS2, PLPP3, SCUBE1, SLC25A10, TPD52, SHROOM4, H2AX, SOX17, SEMA5A, PPARG, CDK1, CTSW, LPL, RARRES2, DOCK2, XPR1, PDIA6, CACNG4, GPT2, CCL24, LIMS2, ENTPD7, FAM3C, DAPK1, TOX2, AKAP12, BMP2, TOP6BL, OASL, GGTLC1, PPP1R14D, WWC2, AGR3, COL4A3, IER5L, CABCOCO1, ITGA2, BRIX1, SLC39A11, GIMAP4, SFRP5, H2AC8, C1QTNF2, SNTN, ANG, IRF6, SELP, XXYLT1, MB, CCM2L, CHRDL1, SCARA5, LMO2, EPHB3, PAK1, TRAF4, NMUR1, CENPK, BMAL2, LEPR, ZNF331, SFRP2, APOBR, SNX25, TUBB, TOMM40, CDKN2B, CACNA2D2, SLC16A14, ZEB2, NXPH3, EYA2, CD300C, RASGRF1, LMTK1, DPT, CALCRL, PYCR3, LGR4, HLA-DQA1, MOCS1, CKAP2, H2AZ1, CX3CR1, COLEC12, NR2F1, PPIL1, AMOTL1, CIBAR2, HSPE1, MARCKSL1, PEAK1, LTA4H, TUBB3, CDHR3, MND1, IRAK1, SNRPG, CABLES1, SMO, KIF14, CA2, CITED2, ROS1, ETS1, BUB1, SERPINB5, SNX30, SLIT3, ECE2, TRAP1, PXMP4, CCDC34, SLC25A25, RHOV, SRD5A1, PEBP4, ZNF750, HIF3A, MAP1LC3C, ST8SIA6, ITGAM, GNPNAT1, FAM167B, RNASEH2A, RASL12, AHNAK2, SPRR2A, SPRR1A, NDC1, SLC11A1, DRAM1, ENPP4, HEYL, ITPRIP, MAB21L4, ASPM, CDK5R1, BIRC5, LRFN4, SHANK3, CYP27A1, GCNT3, CXCL17, MT-ND5, HSD11B1, EGLN3, COL11A1, GJB6, SLC27A3, KIF26B, MCM2, KAT2B, LHFPL3, CT83, RBP4, SIDT2, DUOXA1, RHCG, MCM6, ZIC2, CCL14, CPED1, ALOX15, KLF9, TNFSF12, CAB39L, IL6R, DCUN1D5, INCENP, SLC5A6, OTX1, EGR3, MAD2L1, PPAT, SPTBN2, FHL2, FKBP10, TK1, THEMIS2, CILP2, LHFPL6, COL3A1, MIS18A, GBP4, FILIP1, MELTF, CAVIN1, STK39, TGFBR3, DNASE2B, TNS1, PDGFB, HLA-DQB2, HLA-DQB1, PKIG, NOTCH3, HLA-DMB, RAB8B, CA9, S1PR4, NMU, PDLIM2, ARHGEF16, IFITM2, YDJC, EPAS1, RFWD3, CCND3, TMPRSS4, ACTL6A, STAP2, ZBTB4, GPRIN1, RECQL4, MARK1, CYGB, ARHGAP6, NCAPG2, CCT6A, CPB2, EVI2B, EXOSC5, LYPD1, KLC3, HIGD1B, KCTD1, DCTPP1, ADRB1, TLR4, PDZD2, RTN1, SPC25, TUBA4B, MS4A4A, RCN3, TNC, LRRN3, MARVELD3, CAVIN2, POP7, KIF22, RPL22L1, ID2, MAP3K8, CPNE7, GGCT, FGFBP2, MFAP2, DSG2, BLM, ATP1A2, TSKU, TCEAL2, MEOX2, KIF15, TRPV2, GCAT, CST5, CALML5, ADGRG1, TRIM22, APBB1, SNRK, NHSL3, SFXN4, GPM6B, PLA2G2A, ADRB2, KRTCAP3, HSPB1, TLR8, HMGA1, KIAA0040, SEM1, CBX2, CCN4, RFLNB, AGRP, AHCYL2, RBMS3, RHOJ, C1orf198, CCN1, SOX15, OLA1, CDC45, RILP, FSCN1, SRPX, UNG, STOM, MAGI3, LAD1, SPC24, ARAP3, TCF19, NECAB1, SPOCK2, VSIG2, E2F7, POF1B, KCNQ1, STIL, CCNO, PTGS2, MFSD2A, EPB41L2, CYSTM1, ABCA8, CD74, HECW2, NSUN2, RAB38, NUSAP1, FLT4, P3H4, NXPH4, NFIX, DDAH1, NECTIN1, PECAM1, PLEKHN1, LTBP2, EZH2, NDUFS6, FCGR3A, FGR, EDNRB, HOPX, CTSS, CPAMD8, FAM162B, CBX3, PLSCR4, WNT3A, MACF1, RILPL2, MFNG, RGS2, PFKP, LAMP3, UGT1A6, SIRPA, NEK2, VAMP5, PPIF, MYO19, ZP3, GAL, C1QTNF6, HLA-DRB1, CCDC137, MT-ND6, STYK1, USHBP1, RBP2, APOBEC3B, SYNPO2, GRIA1, CDCA5, IL23A, H2AC25, FOXE1, PTPRB, DNALI1, CBLC, TMEM106C, SFTPC, UPK3B, MRPL12, AHCY, ADGRE3, GPC1, PPBP, PTGR1, TFPI, WNT2, FXYD6, MNDA, LY6K, FANCI, SLCO2A1, UQCC3, RETN, NPC2, SRM, NCS1, MUC13, DBNDD1, PITX1, HLA-DRB5, VIM, GAREM2, CXCL16, TXN, FOS, CELF2, XPOT, PDE5A, LDLR, CDCA8, SOCS3, CD4, CTSO, CD93, ACSL1, FAXDC2, ABCA3, BTG2, OLFML1, PAQR5, ARTN, SEC14L6, B4GALT2, KLK11, GPM6A, ANKRD29, CDCA7, NAXE, VMO1, ADGRF4, GFUS, HHIP, NATD1, PROS1, PAPSS2, SULF1, THBS2, CABYR, BST1, BUB1B, CDHR4, DNA2, MATN3, PHYHD1, FPR2, C16orf54, H1-2, FAM162A, NKG7, SULT1A2, KCTD12, SEMA3G, DBF4, DES, HOXA10, RSPO2, DLL4, PGAM5, PIK3R5, TNFRSF25, ANGPT4, POLD2, SLC7A7, THBD, MARCO, FANCG, CLDN18, HSPB7, MS4A8, HYAL1, ADCY4, EMP3, ZNF217, MTFR2, RS1, EIF4E3, TMEM125, MKI67, KIF1C, HSD17B4, MMP14, SCTR, ACADL, KRT6C, SCGB3A2, SNRPA1, GPIHBP1, BORCS7, PCDHGB7, DUSP6, SLC15A2, PUS7, CSRNP1, ECT2, B4GALNT4, DERL3, TMEM204, PSMG3, MELK, CTNNAL1, SHE, CLEC14A, STX12, UQCRH, SPRR2E, SLC1A4, PLAC9, LAT2, CDKN1C, WASF3, SLC16A1, TOM1L2, PODXL2, SCGB1A1, P4HB, HLF, SACK1H, PROM2, AKR1B10, DTYMK, TFAP2A, ACTG2, CHI3L2, ROBO4, NPNT, CCNB1, TMPRSS11D, LDLRAD1, PARPBP, CXCL3, CMKLR1, MYRF, LMO3, BMP7, SRPX2, UBE2S, AURKA, SLC4A11, A2M, TMEM40, KRT6A, LAGE3, EGFL7, DKK2, PI3, CXCL5, KLF4, ITGB4, GMPS, LYPD6B, FHL5, IL6ST, MXRA5, CCT3, RETREG1, SLC19A3, ITM2A, TACC1, ABCG1, S100P, HBA2, FAM110D, TMEM177, FXYD1, BIN2, OCIAD2, MSLN, HDGF, ZBED2, WIF1, AFF3, RSPO1, H2BC9, GATA2, SLC6A4, TMEM117, MMP11, GJB2, MCM3, ACVRL1, BDH1, RAI2, STRA6, TMPRSS11E, SMAD7, SYNE1, IL36RN, HLA-DOA, PRRX2, CENPM, PHLDA2, RSPH1, JAML, GJB3, FAM184A, HOXC13, PLN, PRX, SPNS2, GPER1, DUSP8, UNC5CL, KIF11, OIP5, GIMAP8, FIBIN, CHAF1B, PTH1R, EPCAM, BPIFB1, MUCL3, PCSK9, PDLIM4, AKR1B15, LTBP4, CST6, SINHCAF, TACC3, CXCL13, TBX4, EPN3, PGM5, SLC15A3, TNS4, ATP6V1C2, E2F8, AURKB, CADM4, RASSF2, SUSD4, FRY, RGS16, ERO1A, GYPE, NFAM1, MMP13, SCARF1, SLC50A1, MMP24, LMNB1, TRIP13, EPHB2, GAPDH, GIMAP1, DNAJB11, CD300LG, SAPCD2, TMEM184A, PLXNB3, FLI1, DNASE1L3, FABP3, CCDC167, HLA-DQA2, TENT5B, RFC5, IRAK3, DUSP9, GRAMD2A, CES1, HLA-DRA, TREM1, TUFT1, TNNT1, CYS1, AOC1, ZNF385B, NDRG2, C11orf97, TFF1, RRAD, SASH3, HYAL2, LONRF3, FUT3, PLAU, BCL11A, CENPH, MSRB3, TPSAB1, IL7R, PLK1, SPAG6, CPOX, LARGE2, S1PR1, FDCSP, SPRR2D, ADAMDEC1, EGR1, TUBG1, NUDT8, SYNM, KANK2, TTYH3, F10, CASQ2, BIK, DUSP1, WNT7A, B2M, A2ML1, HES6, CSRP1, KCNK1, DAAM2, H1-0, SGCG, RCSD1, SELENBP1, DPYD, NETO2, ORC1, H2BC12, IL20RB, NTS, COCH, GPR87, PMAIP1, FOLR1, ZNF106, MZB1, DLC1, VANGL2, CHEK2, ANXA6, PDCD5, RAET1L, NEBL, IGLL5, C11orf96, ATOH8, MMP9, ST6GALNAC6, SCIMP, RCAN2, NDN, SIRPB1, CAPN9, GREM1, MEX3A, MIX23, HP, ADA, HGF, NOVA2, UNC13B, NCAPH, AUNIP, GYPC, RASGEF1B, MLLT11, NGEF, RFX2, HPGD, NEXN, JPT2, KDR, CXCR1, RBPMS, KRT16, ZWILCH, SDC1, PIGR, SCGB3A1, MGLL, PKP1, CHRM1, MITF, G6PD, CLDN10, PABPC1, NCKAP5, ARHGAP18, PRKDC, KRT19, STAC, ECSCR, TONSL, RUSC1, F2RL3, PTPRN2, DLG5, SERTM1, NOP2, TPX2, PGLYRP3, CTSE, C3, CFAP73, PABPC1L, UBASH3B, OLR1, FBXO45, ACE, RASL11A, TREM2, TCF3, QKI, MAN1A1, GNAQ, UCK2, EPB41L3, FFAR4, GIMAP2, SPI1, ADGRD1, SORT1, IRF8, IL33R, GADD45B, LAMC3, H2BC11, APOH, SIX2, PGF, HK3, LGALSL, RASSF3, LATS2, FMO2, STEAP1, PTGFRN, MYZAP, GCLC, EEF1A2, IGF2BP2, FCER1A, HORMAD1, PLEKHG6, EXO1, SH3BP5, KCNK3, BCL2A1, CTSG, KHDC4, C6, EXOSC4, RFC2, HGH1, DNAI2, PTPRM, CXCR2, FHL1, GALNT14, COL4A4, SLC16A4, MYO1F, AARD, B3GNT3, CLIC3, CYP4B1, ENPP2, GAMT, PDCD2L, KLF15, SMAD6, PODNL1, LY86, RCC1, EVA1A, CCDC69, CHAF1A, SPAG5, CCNB2, ITGB8, SOX7, CBX7, ABCB6, SUV39H2, TLCD1, PHACTR1, HPDL, LRRC36, EPHX3, FGFR4, SORD, SERINC1, COL10A1, KLF2, TIMP2, PREX2, SLFN11, PKDCC, MRPL15, RHOBTB2, ALPP, ORC6, TYROBP, MRPL3, PRSS2, GZMH, SPTBN1, HBEGF, ABCC3, SFXN1, PAEP, TCN1, MAPK4, SOX2, DSG3, UCHL1, TEKT1, FAT2, FANCA, ZC3HAV1L, ITGA11, ITGA9, KRT10, AKR1C2, PBK, RAPGEFL1, ALOX5, LRRC15, MAP3K3, ZMYND15, PPP1R35, ACSL4, C10orf67, SERPINE2, SACK1B, PC, FAP, POC1A, ADM2, CLEC4E, FGG, HLA-E, ACP5, HOXC10, ADGRE1, TEKT2, JUP, DDX39A, CTSH, STEAP4, TBX5, DTL, GJB5, CNN1, MVB12B, EIF4EBP1, LIMCH1, RACGAP1, MPEG1, MAL, DCN, PFDN2, FCER1G, SPRR3, CENPN, GNG7, SLC39A8, MGP, FBLN5, SKP2, ADARB1, C7, LMNB2, FABP4, SPAG4, AREG, MSR1, SECISBP2L, PIMREG, ARHGAP11A, ABLIM3, NRGN, PXDC1, ABCC5, IQANK1, CDCA2, TMEM158, IL36G, WNT7B, GPI, STX11, MRC1, PAFAH1B3, PALD1, MS4A2, MS4A15, RASAL1, CCRL2, BYSL, ROPN1L, RHBDL1, MRPL47, APLN, KAT2A, LPXN, SERTAD1, P3H2, GINS2, NRN1, MUC20, CYYR1, CIMIP1, SH3BGRL, MT1E, CHEK1, SLC22A31, HMMR, TFB2M, PKNOX2, SHCBP1, CSF2RB, ASF1B, NUP155, ASNS, N4BP2L1, ITGA8, PRSS22, ANOS1, GMNN, KRT7, SFTPA2, SLC34A2, RAMP1, DRC1, IGFL1, GAS7, BTNL9, PLK4, ETV4, SLC29A4, MID1IP1, GLIPR2, IRX1, FBL, HLA-DPA1, COL17A1, MAGI1, MCM10, FCN3, SACK1F, INTS13, UBE2C, ZNF692, FASTKD4, APOLD1, LDHA, B3GNT7, CDH5, CFD, GCLM, AADAC, ADAM8, NHERF1, SPRY4, PLOD2, SORBS1, S100A7, SERPING1, NHERF2, E2F1, SELPLG, PLA2G4F, ARHGEF15, FOXA2, HJURP, CLEC3B, ITPKA, FLRT3, SLC2A3, FST, PPP1R16B, PODXL, MRAS, KIF23, AIF1, GSDMC, CDCA3, SLC7A5, AKR7A3, SFTPB, GPX2, ANKRD22, IQGAP3, SGMS2, SIAH2, EPB41L5, CYBRD1, FOSB, GPA33, PRKCE, TTK, SLC6A8, PAICS, SCNN1G, KIF2C, RASSF8, MMP12, PTGER4, MYBL2, NET1, HOXB7, NR4A1, FIGNL1, ADGRL2, ADTRP, LY6D, CCL21, LRRC46, SFN, E2F3, CENPI, STMN1, CHIA, TIMELESS, PSAT1, INAVA, VASH1, CIMAP3, MYCT1, SYNC, PTGDS, HSPB6, CFP, BRI3BP, SGCA, ADAM23, CNOT11, VMP1, FSTL3, TBX2, TAMALIN, PADI3, KANK3, CENPA, CFAP141, GPR15LG, ARHGAP44, ITLN2, CFAP276, MDK, ERCC6L, RHOD, MYLK, KHDRBS2, LRRC32, TNXB, LGALS7B, GINS4, SLC14A1, ITGAX, TUBA1C, BCL6B, PAQR4, ITGAL, CTHRC1, SULT1A1, DSC3, CPM, PCDHGC3, NUF2, SOCS2, ACKR1, DSC2, SEC61G, TPBG, SOD3, MCM8, GRTP1, AGTR2, SYNPO, NR4A3, DLX5, IGFBP3, PALMD, FCGR2A, SLC16A11, TMEM132A, UBE2T, P2RY14, NR2C2AP, TMEM100, ALG3, ARHGEF6, KIF20A, GJA5, CYBB, ROR1, CKMT1B, CLU, MMRN1, SLC6A14, CBR1, FKBP11, TMEM220, SLC52A2, PANX2, PFN2, AIM2, PLPP2, DUS1L, POLQ, LYVE1, MTURN, EDN1, LDB2, TEDC2, BAIAP2L1, ESPN, SOSTDC1, MCM4, SLIT2, RNF128, CD300E, TRAIP, UGT8, IFIT3, BASP1, TBL1XR1, EGR2, PILRA, BNC1, FRMD3, IKBKE, CAPSL, SNX22, JCAD, AP1S1, FILIP1L, GNL3, PKMYT1, PERP, NDC80, ERG, CA4, TOP2A, NEDD9, MCM5, FIRRM, ADGRF5, CEP85, GNG4, SAMHD1, DOK2, CCNA2, SOX4, PRKG2, AKR1C3, GRHL2, UNC13D, ACSS3, SESN1, UTRN, TSPAN7, SOX21, ANPEP, PRELP, STXBP6, CKAP2L, TNFRSF21, UGDH, GMFG, CD55, CDK4, ILF2, CP, ADGRE5, OGN, HROB, DENND2A, C1orf116, TGFBR2, ASAH1, CXCL14, NR0B2, THY1, LIPA, LGI3, CARD16, TMEM273, CENPW, TOPBP1, C1QA, C16orf89, SFTPD, SRGN, SULT1C4, TMEM139, SOX18, RBMS2, HYOU1, SDR16C5, FLAD1, PRG4, IGFBP2, C8B, ARHGEF10, TUBA1A, SKA1, CCDC170, C14orf132, ZEB1, HSD17B13, CYRIA, AQP4, CASKIN2, CHPF, ALOX5AP, CCR1, NECTIN4, DBN1, FBXO27, PRR11, PHGDH, CTXND1, BMP6, GGH, GPR4, NDNF, KL, F12, SBSPON, SLC16A9, EFNA4, GALNT18, KLF6, PNCK, DEPP1, UBL3, CIP2A, DCSTAMP, C3AR1, ATP11A, TIPE2, FAM220A, KCNJ15, WNK2, CLDN1, MME, PDE2A, HLA-DPB1, VARS1, FZD4, LYZ, SCG5, CD79A, PEAR1, SPINK1, PDIA4, FGFBP1, SLC25A39, MGAT3, CD101, SLC26A9, HBB, GPR146, VGLL3, CAMP, FBXO32, AZGP1, CRIP1, CSE1L, CASS4, EME1, XRCC2, KLF13, C5AR1, H4C8, GPRIN2, NOSTRIN, HMBS, CRY2, APOC1, CCL2, FANCD2, HSPB8, CLDN5, KRT15, KRT5, MRPS12, ALYREF, DONSON, AQP9, CRYAB, TROAP, CGREF1, ALKAL2, ABCA12, NTM, IDH2, OVOL1, SIGLEC14, COMP, FERMT3, CD69, SMAD9, FGB, CDC6, RRAS, CNRIP1, CFTR, DISP1, RANBP1, NFKBIA, PF4, LAIR1, CRTAC1, TMEM14A, DPEP2, ATP13A4, RND1, TMEM190, MRGBP, NQO1, AGTR1, NME4, SPAAR, TNFRSF18, RERG, PLA2G1B, NCMAP, BARX1, H3C4, TNNC1, CAV1, SPOCK1, CYP24A1, ALDH1A1, ANGPT1, SELENOP, SHC3, CCDC85A, MT1M, MYOC, IGSF6, VWF, HACD4, TMT1A, TRPC6, IL3RA, LBH, NFE2L3, FBLN1, ZMYND10, C1orf115, SPINT2, KCNT2, S100A12, TPSB2, GPRC5A, CGNL1, CAD, MZT2A, ENG, RCCD1, SPN, CDO1, TMEM150B, SIGLEC11, MAP7D2, TSPAN12, ALDH18A1, NR4A2, NAPSA, ERICH2, TGM2, KRT4, CLCA2, SACK1A, TWNK, SGO1, CBR3, CFAP77, ARMCX1, C1QB, PTX3, COBL, KCNN4, MRPL36, PLEKHO2, TPPP, ID4, KIF4A, EMILIN2, IHH, ST6GALNAC5, DGKA, SKA3, IL1R1, OMG, PTTG1, DSN1, RIPOR1, RHBDL2, NCF2, DIPK2B, NLRC4, COL5A1, TNNI2, CALML3, CD302, CPXM1, DIO2, COA6, SLC40A1, THBS1, BOP1, S100A2, PKP3, PLIN2, ALDH2, SPMIP6, CD300LF, VIPR1, PIGX, CDC25A, CA3, RHBDD3, P2RY6, NCAPG, TCF21, FMO5, COL6A6, CEACAM6, PHKA1, SPRR1B, PHACTR2, VSIR, DYNLRB2, APLNR, CALCOCO1, LMO7, PCNA, PKM, SRPRB, ZCCHC24, SERPINB13, MMP28, SBSN, PTCRA, PCDH17, CLSPN, RAB5IF, LRRC10B, AGER, BARX2, DMBT1, WAS, FERMT2, UPK1B, TNFSF13, CD52, PRKCZ, SERPINH1, KIFC1, ITGB2, CRIM1, SPARCL1, ESPL1, PTGIR, ETNK2, CD34, PTPRZ1, CCBE1, CCDC86, DVL3, C1orf162, ANGPTL7, ATP8A1, NARF, DOCK11, MCM7, HSPD1, FPR1, EMCN, SPINDOC, HPCAL1, WDR62, TMOD1, BMP5, GPX3, RANGAP1, TIMP3, DCDC2, ADCY9, PDK4, HSPA12B, S100A4, COX7A1, STARD8, PID1, CDKN3, CYB5A, SERPINB4, RALGPS2, RCAN1, BMPER, NR3C2, XPO5, OSCAR, DEPDC1, LRRC25, SBK1, MAGEA4, PPP1R14A, GLDN, STOML3, TWIST1, ADAMTS1, ADA2, LIMD1, LAPTM5, CCL23, BCL2L12, CAPS, TMEM243, NES, SOX12, HOATZ, GRHL1, ZNF703, LOXL2, SELE, CAMK2N1, ETV1, GIPC2, PLEKHH2, PDK1, RXFP1, F11, WDHD1, AKR1C1, CKS1B, CEACAM5, SVEP1, TTLL12, HSD17B11, TYMS, POLE2, SCNN1B, INMT, DDR2, CORO2B, VSTM4, NCAPD2, GNG11, ICAM1, PLEK, BICDL1, TIMCC, GAB2, C1QC, AK1, MMP19, RSPO4, FBP1, IQCN, KRT80, CENPF, PSMD2, DLGAP5, BMPR2, RPL39L, PTPN21, ARHGEF19, PLAC8, ICAM2, ARHGEF26, CX3CL1, H3C10, RFTN1, POLR2H, MMP3, SERPINB3, GRK5, MYH10, HPRT1, ZMYND19, FOXM1, PI16, KIFC2, TFAP2C, ZFP36, AFAP1L1, MAGEA3, CKS2, SLC44A5, PEG10, MANF, MYOZ1, LCN2, ANGPTL1, CDC20, CCNF, PRDX4, TCIM, TMEM47, IVL, CSF3R, SFTA2, FAM107A
